Source: Rummagene, which extracts columns of genes from supplementary tables. Genes are given as human symbols even where the study used another organism, and not in the table's order.

Genes (5): IL17A, TLR1, TLR2, TLR3, TLR4
Column: srep41522.nxml--Target
Caption: concentration of MgCl2 and annealing temperature (Ta °C) for each individual assay, shown in **Table 2**  Primers and parameters used in the High Resolution Melting Analyze in each individual assay*TLR1TLR2TLR3TLR4IL17A

Paper: PMC5288650
